Paper: PMC11847391
Gene lists read by software from the paper's tables and supplementary files (Rummagene). Names were converted to human gene symbols, whatever the organism studied; row order is not kept.

Column: 13065_2025_1412_MOESM1_ESM.docx-0-Bonds_1; 13065_2025_1412_MOESM1_ESM.docx-0-Angles_2
Genes (12): PLAC8 C9 C2 SUPT20H C12orf57 BBS9 C3 C4A C6 TBL1XR1 C7 C5
